Paper: PMC9437563
Gene lists read by software from the paper's tables and supplementary files (Rummagene). Names were converted to human gene symbols, whatever the organism studied; row order is not kept.

Column: cd-21-0205_supplementary_table_s3_suppst3.xlsx-RNF113A_interactors-Unnamed_2
Caption: Click here for additional data file
Genes (488): ABCD3 ABCF1 ABCF2 ACTG1 AFG2A AFG2B AIFM1 AIMP1 AKAP8L ALYREF AMBRA1 ANKHD1-EIF4EBP3 ANKRD17 APPBP2 ASAP1 ATAD3A ATP2A2 ATP5F1C ATXN2L AURKAIP1 BAG3 BANF1 BBX BCLAF1 BDH1 BOLA2 BOP1 C18orf21 C1QBP C1orf35 C8orf33 CAD CALML5 CAND1 CAPRIN1 CAPZA2 CAPZB CARNMT1 CBX3 CDC5L CDKN2AIP CFAP20 CHCHD3 CHD1 CHD3 CHD4 CHD6 CHERP CHN2 CHTOP CLNS1A CNBP CNNM4 CNOT4 CPT1A CRKL CSE1L CTCF CUL1 CUL2 DARS1 DCAF10 DCAF5 DCAF7 DCAF8 DDB1 DDOST DDX17 DDX18 DDX21 DDX23 DDX24 DDX27 DDX41 DDX46 DDX54 DERL1 DHCR7 DHX15 DHX30 DHX36 DHX9 DIAPH1 DICER1 DLD DNAJA1 DNAJA2 DNAJA3 DNAJB6 DNAJC10 DNTTIP1 DSG1 EBNA1BP2 EEF1D EEF1G EEF2 EEIG2 EIF4E EIF4ENIF1 EIF5B EIF6 ELAVL1 ELOB ELOC EMD EPB41L5 EPRS1 ERF ERH ESYT2 ETV3 EWSR1 EXOSC4 EXOSC6 FAM120A FAM193A FASN FAU FBL FBXO21 FBXO31 FMR1 FOXP4 FTSJ3 FUS FXR1 FXR2 G3BP2 G6PD GADD45GIP1 GART GATA3 GATAD2A GATAD2B GCDH GEMIN5 GFPT1 GNL2 GNL3 GPATCH4 GRSF1 GSE1 GTF3C2 GTF3C4 GTF3C5 GTPBP4 GZF1 H1-0 H1-10 H1-2 H1-3 H1-4 H1-5 HACL2 HADHA HAT1 HAX1 HDAC1 HELZ HLTF HMG20B HNRNPC HNRNPH1 HNRNPL HP1BP3 HSD17B4 HSP90AB1 HSPB8 HSPD1 ILF3 IMMT INTS6 KARS1 KDM1A KHSRP KLHDC3 KPNA2 KPRP KRT18 KRT19 KRT2 LARP1 LARP4B LARS1 LAS1L LEMD2 LGALS1 LMNA LMNB1 LMNB2 LRRC59 LSM14A LUC7L LUC7L2 LYAR LYRM4 MAGED2 MBD3 MBOAT7 MCCC2 MCM3AP MCM7 MEPCE MFAP1 MGMT MISP MKI67 MOV10 MRPS18B MRPS22 MRPS25 MSI2 MSL1 MTA1 MTA2 MTCL2 MTHFD1 MTHFD2 MTPAP MYBBP1A MYD88 MYEF2 NAP1L1 NAT10 NCOA3 NCOR2 NDUFS1 NFS1 NHERF1 NIFK NIP7 NKAP NOLC1 NOM1 NONO NOP16 NOP2 NOP56 NPM1 NPM3 NSUN2 NUCLEOLIN NUFIP2 NUP153 NUP88 NUP98 OPA1 OXA1L P4HA1 PABPC4 PC PCBP1 PCLAF PCNA PES1 PFKL PFKP PGAM5 PHF6 PKP3 PLEC PLOD1 PNN POF1B POP1 PPIG PPM1G PPP1R13L PPP2R1A PPP2R2A PPP4C PPP4R2 PPP4R3B PRDX1 PRKDC PRKRA PRMT5 PRP4K PRPF19 PRPF40A PRPF6 PRPF8 PRRC2A PRRC2B PRRC2C PSPC1 PTBP1 PUF60 PUM1 PUM2 PUM3 PWP1 RAE1 RANBP2 RARS1 RAVER1 RBBP4 RBBP6 RBBP7 RBM14 RBM25 RBM28 RBM34 RBM4 RBX1 RCC2 RCN2 RCOR1 REPIN1 RERE RFC3 RMP64 RPA1 RPF2 RPL10 RPL10A RPL11 RPL12 RPL13 RPL14 RPL15 RPL18 RPL18A RPL19 RPL21 RPL22 RPL23 RPL23A RPL27 RPL28 RPL29 RPL30 RPL31 RPL32 RPL34 RPL35 RPL35A RPL36 RPL36AL RPL37A RPL38 RPL4 RPL5 RPL6 RPL8 RPL9 RPLP1 RPLP2 RPN2 RPP38 RPS11 RPS12 RPS13 RPS14 RPS15 RPS17 RPS18 RPS19 RPS20 RPS23 RPS24 RPS28 RPS3 RPS3A RPS4X RPS5 RPS6 RPS8 RPS9 RRBP1 RRP12 RRP15 RRP1B RRS1 RSBN1 RSL1D1 RTCB RUVBL1 RUVBL2 SACK1B SAMHD1 SAP130 SAP18 SART1 SART3 SCAMP3 SCD SDHA SDHB SEC16A SEMA3C SENP5 SF3B1 SFPQ SGPL1 SIN3A SKP1 SLC25A1 SLC25A10 SLC25A11 SLC25A13 SLC25A3 SLC25A5 SLC25A6 SLC2A1 SLC7A5 SNRNP200 SNRPD3 SNU13 SPATS2 SPICE1 SQSTM1 SRP19 SRP68 SRPK2 SRRM1 SRSF1 SRSF7 SSB SSR4 STAU1 SUDS3 SULF2 SURF6 SYNCRIP TAF15 TAF4 TAF6 TARBP2 TBL2 TCOF1 TECR TET2 TFB2M THRAP3 TMPO TNRC6A TNRC6B TRIM28 TRIM56 TRMT1L TRPS1 TSPYL5 TUBA1C TUBB3 TUBB6 TUBB8 TUFM TXN U2AF1 U2AF2 U2SURP UBAP2L UBR5 UBTF UPF1 UQCRC2 USP10 USP54 UTP20 VDAC1 VDAC2 VEZF1 WDR12 WDR18 WDR5 XPO5 XRCC5 XRCC6 XRN2 YBX1 YBX2 YTHDF2 ZBTB11 ZC3H18 ZC3H4 ZC3HAV1 ZFP62 ZFR ZNF22 ZNF467 ZNF609 ZNF668 ZNF703 ZNF770 ZNF800 ZRANB2 ZYX
